Paper: PMC9720162
Gene lists read by software from the paper's tables and supplementary files (Rummagene). Names were converted to human gene symbols, whatever the organism studied; row order is not kept.

Column: DataSheet_1.xlsx-Table-S4-Table_S4_The_list_of_ICD-related_genes; DataSheet_1.xlsx-Table-S6-Unnamed_1
Caption: Click here for additional data file
Genes (31): ATG5 BAX CALR CASP1 CASP8 CD4 CD8A CD8B CXCR3 EIF2AK3 FOXP3 HMGB1 HSP90AA1 IFNB1 IFNG IFNGR1 IL10 IL17RA IL1B IL1R1 IL6 LY96 MYD88 NLRP3 NT5E P2RX7 PDIA3 PIK3CA PRF1 TLR4 TNF

Column: DataSheet_1.xlsx-Table-S5-Table_S5_The_list_of_immune-related_genes
Caption: Click here for additional data file
Genes (1375): A2M ABCC4 ACKR1 ACKR2 ACKR3 ACKR4 ACO1 ACTA1 ACTG1 ACVR1B ACVR1C ACVR2A ACVR2B ACVRL1 ADA2 ADAR ADCYAP1R1 ADIPOQ ADIPOR1 ADIPOR2 ADM ADM2 ADRB1 ADRB2 ADRM1 AEN AGER AGRP AGT AGTR1 AGTR2 AHNAK AIMP1 AKT1 AKT2 AKT3 ALB AMBN AMELX AMH AMHR2 ANGPT1 ANGPT4 ANGPTL1 ANGPTL2 ANGPTL3 ANGPTL4 ANGPTL5 ANGPTL6 ANGPTL7 ANOS1 ANXA6 AP3B1 APLN APLNR APOBEC3A APOBEC3C APOBEC3F APOBEC3G APOBEC3H APOD APOH APOM AQP9 AR ARAF AREG ARG2 ARRB1 ARTN AVP AVPR1A AVPR1B AVPR2 AZGP1 AZU1 B2M BACH2 BCL10 BCL3 BDNF BECN1 BID BIRC5 BLNK BMP1 BMP10 BMP15 BMP2 BMP3 BMP4 BMP5 BMP6 BMP7 BMP8A BMP8B BMPR1A BMPR1B BMPR2 BPHL BPI BPIFA1 BPIFA2 BPIFA3 BPIFB1 BPIFB2 BPIFB3 BPIFB4 BPIFB6 BPIFC BRAF BRD8 BST2 BTC BTK C3 C3AR1 C5 C5AR1 C5AR2 C8G CACYBP CALCA CALCB CALCR CALCRL CALR CAMP CANX CARD11 CASP3 CAT CBL CBLB CBLC CCK CCL1 CCL11 CCL13 CCL14 CCL15 CCL16 CCL17 CCL18 CCL19 CCL2 CCL20 CCL21 CCL22 CCL23 CCL24 CCL25 CCL26 CCL27 CCL28 CCL3 CCL3L1 CCL3L3 CCL4 CCL4L1 CCL4L2 CCL5 CCL7 CCL8 CCN1 CCN2 CCN3 CCR1 CCR10 CCR3 CCR4 CCR5 CCR6 CCR7 CCR8 CCR9 CCRL2 CD14 CD19 CD1A CD1B CD1C CD1D CD1E CD209 CD22 CD244 CD247 CD28 CD320 CD3D CD3E CD3G CD4 CD40 CD40LG CD48 CD70 CD72 CD74 CD79A CD79B CD81 CD86 CD8A CD8B CDC42 CDH1 CDK4 CDNF CELA1 CER1 CETP CGA CGB1 CGB2 CGB3 CGB5 CGB7 CGB8 CHGA CHGB CHIT1 CHP1 CHP2 CHUK CIITA CKLF CLCF1 CLDN4 CLEC11A CLEC4M CMA1 CMKLR1 CMTM1 CMTM2 CMTM3 CMTM4 CMTM5 CMTM6 CMTM7 CMTM8 CNTF CNTFR COLEC10 COLEC12 CORT CR2 CRABP1 CRABP2 CREB1 CRH CRHR1 CRHR2 CRIM1 CRIPTO CRIPTO3 CRLF1 CRLF2 CRLF3 CRP CSF1 CSF1R CSF2 CSF2RA CSF2RB CSF3 CSF3R CSH1 CSH2 CSHL1 CSK CSPG5 CSRP1 CST4 CTF1 CTLA4 CTSB CTSE CTSG CTSL CTSS CX3CL1 CX3CR1 CXCL1 CXCL10 CXCL11 CXCL12 CXCL13 CXCL14 CXCL16 CXCL17 CXCL2 CXCL3 CXCL5 CXCL6 CXCL8 CXCL9 CXCR1 CXCR2 CXCR3 CXCR4 CXCR5 CXCR6 CYBB CYLD CYSLTR1 CYSLTR2 DAXX DCD DCK DDX17 DEFA1 DEFA1B DEFA3 DEFA4 DEFA5 DEFA6 DEFB1 DEFB103A DEFB103B DEFB104A DEFB104B DEFB105A DEFB105B DEFB106A DEFB106B DEFB107A DEFB107B DEFB108B DEFB110 DEFB112 DEFB113 DEFB114 DEFB115 DEFB116 DEFB118 DEFB119 DEFB121 DEFB123 DEFB124 DEFB125 DEFB126 DEFB127 DEFB128 DEFB129 DEFB130A DEFB130B DEFB131A DEFB131B DEFB132 DEFB134 DEFB135 DEFB136 DEFB4A DEFB4B DES DHX58 DKK1 DLL4 DMBT1 DUOX1 DUOX2 EBI3 ECD ECPAS EDN1 EDN2 EDN3 EDNRA EDNRB EED EGF EGFR EIF2AK2 ELANE ELAVL1 ELN ENDOU ENG EPGN EPO EPOR EPPIN ERAP1 ERAP2 EREG ESM1 ESR1 ESR2 ESRRA ESRRB ESRRG F2R F2RL1 FABP12 FABP2 FABP3 FABP4 FABP5 FABP6 FABP7 FABP9 FAM3B FAM3C FAM3D FAS FASLG FCER1G FCGR2B FCGR3A FCGR3B FCGRT FCN2 FGA FGF1 FGF10 FGF11 FGF12 FGF13 FGF14 FGF16 FGF17 FGF18 FGF19 FGF2 FGF20 FGF21 FGF22 FGF23 FGF3 FGF4 FGF5 FGF6 FGF7 FGF8 FGF9 FGFR1 FGFR2 FGFR3 FGFR4 FGFRL1 FGR FIGNL2 FLT1 FLT3 FLT3LG FLT4 FOS FPR1 FPR2 FSHB FSHR FURIN FYN GAL GALP GALR2 GALR3 GAST GBP2 GCG GCGR GDF1 GDF10 GDF11 GDF15 GDF2 GDF3 GDF5 GDF6 GDF7 GDF9 GDNF GFAP GH1 GH2 GHR GHRH GHRHR GHRL GHSR GIP GIPR GKN1 GLP1R GLP2R GMFB GMFG GNAI1 GNLY GNRH1 GNRH2 GNRHR GPER1 GPHA2 GPHB5 GPI GPR17 GPR32 GPR33 GRAP2 GRB2 GREM1 GREM2 GRK2 GRN GRP GSK3B GUCA2A GZMB HAMP HBEGF HCK HCST HDAC1 HDGF HDGFL3 HFE HGF HJV HLA-A HLA-B HLA-C HLA-DMA HLA-DMB HLA-DOA HLA-DOB HLA-DPA1 HLA-DPB1 HLA-DQA1 HLA-DQA2 HLA-DQB1 HLA-DRA HLA-DRB1 HLA-DRB3 HLA-DRB4 HLA-DRB5 HLA-E HLA-F HLA-G HMGB1 HMOX1 HNF4A HNF4G HRAS HRG HSP90AA1 HSP90AB1 HSPA1A HSPA1B HSPA1L HSPA2 HSPA4 HSPA5 HSPA6 HSPA8 HTN1 HTN3 HTR1A HTR3A HTR3B HTR3C HTR3D HTR3E IAPP ICAM1 ICAM2 ICOS IDO1 IFI30 IFIH1 IFITM1 IFNA1 IFNA10 IFNA13 IFNA14 IFNA16 IFNA17 IFNA2 IFNA21 IFNA4 IFNA5 IFNA6 IFNA7 IFNA8 IFNAR1 IFNAR2 IFNB1 IFNE IFNG IFNGR1 IFNGR2 IFNK IFNL1 IFNL2 IFNL3 IFNLR1 IFNW1 IGF1 IGF1R IGF2 IGF2R IGH IGK IGL IKBKB IKBKE IKBKG IL10 IL10RA IL10RB IL11 IL11RA IL12A IL12B IL12RB1 IL12RB2 IL13 IL13RA1 IL13RA2 IL15 IL15RA IL16 IL17A IL17B IL17C IL17D IL17F IL17RA IL17RB IL17RC IL17RD IL17RE IL18 IL18R1 IL18RAP IL19 IL1A IL1B IL1R1 IL1R2 IL1RAP IL1RN IL2 IL20 IL20RA IL20RB IL21 IL21R IL22 IL22RA1 IL22RA2 IL23A IL23R IL24 IL25 IL26 IL27 IL27RA IL2RA IL2RB IL2RG IL3 IL31 IL31RA IL32 IL33 IL33R IL34 IL36A IL36B IL36G IL36R IL36RN IL37 IL38 IL3RA IL4 IL4R IL5 IL5RA IL6 IL6R IL6ST IL7 IL7R IL9 IL9R ILK INHA INHBA INHBB INHBC INHBE INPP5D INS INS-IGF2 INSL3 INSL4 INSL5 INSL6 INSR IREB2 IRF1 IRF3 IRF5 IRF7 IRF9 ISG15 ISG20 ISG20L2 ITGAL ITGAV ITGB2 ITK JAG1 JAG2 JAK1 JAK2 JUN JUND KCNH2 KDR KIR2DL1 KIR2DL2 KIR2DL3 KIR2DL4 KIR2DL5A KIR2DS1 KIR2DS3 KIR2DS4 KIR2DS5 KIR3DL1 KIR3DL2 KIR3DL3 KITLG KL KLKB1 KLRC1 KLRC2 KLRC3 KLRC4 KLRD1 KLRK1 KNG1 KRAS LACRT LALBA LANCL1 LAT LBP LCK LCN1 LCN10 LCN12 LCN15 LCN2 LCN6 LCN8 LCN9 LCNL1 LCP2 LEAP2 LECT2 LEFTY1 LEFTY2 LEP LEPR LGMN LGR4 LGR5 LGR6 LHB LHCGR LIF LIFR LILRB3 LIMS1 LMBR1 LMBR1L LOC102723407 LOC102724971 LPA LRP1 LRSAM1 LTA LTB LTB4R LTB4R2 LTBP1 LTBP2 LTBP3 LTBP4 LTBR LTF LYN LYZ MALT1 MANF MAP2K1 MAP2K2 MAP3K14 MAP3K8 MAPK1 MAPK14 MAPK3 MAPK8 MAPT MARCO MASP1 MASP2 MAVS MBL2 MC1R MC2R MC3R MC4R MCHR1 MCHR2 MDK MET MIA MICA MICB MIF MLN MLNR MMP12 MMP9 MPL MPO MR1 MSR1 MSTN MTNR1A MTNR1B MUC4 MUC5AC MX1 MX2 MYDGF NAMPT NCK1 NCK2 NCOR2 NCR1 NCR2 NCR3 NDP NDRG1 NEDD4 NENF NEO1 NFAT5 NFATC1 NFATC2 NFATC3 NFATC4 NFKB1 NFKBIA NFKBIB NFKBIE NFKBIZ NFYA NFYB NFYC NGF NGFR NLRX1 NMB NMBR NOD1 NOD2 NODAL NOS1 NOS2 NOX1 NOX3 NOX4 NOX5 NPFF NPPA NPPB NPPC NPR1 NPR3 NPY NR0B1 NR0B2 NR1D1 NR1D2 NR1H2 NR1H3 NR1H4 NR1I2 NR1I3 NR2C1 NR2C2 NR2E1 NR2E3 NR2F1 NR2F2 NR2F6 NR3C1 NR3C2 NR4A1 NR4A2 NR4A3 NR5A1 NR5A2 NR6A1 NRAS NRG1 NRG2 NRG3 NRG4 NRP1 NRP2 NRTN NTF3 NTF4 NTS NUDT6 OAS1 OASL OBP2A OBP2B OGFR OGN OLR1 OPRD1 OPRK1 OPRL1 OPRM1 ORM1 ORM2 OSGIN1 OSM OSMR OSTN OXT OXTR PAEP PAK1 PAK2 PAK3 PAK4 PAK5 PAK6 PCSK1 PCSK2 PDCD1 PDF PDGFA PDGFB PDGFC PDGFD PDGFRA PDGFRB PDGFRL PDIA2 PDIA3 PDK1 PDYN PENK PF4 PF4V1 PGC PGF PGLYRP1 PGLYRP2 PGLYRP3 PGLYRP4 PGR PGRMC2 PI15 PI3 PIK3CA PIK3CB PIK3CD PIK3CG PIK3R1 PIK3R2 PIK3R3 PIK3R5 PLA2G2A PLAAT4 PLAU PLAUR PLCG1 PLCG2 PLSCR1 PLTP PLXNA1 PLXNA2 PLXNA3 PLXNA4 PLXNB1 PLXNB2 PLXNB3 PLXNC1 PLXND1 PMCH PML PMP2 PNOC POMC PPARA PPARD PPARG PPBP PPIA PPP3CA PPP3CB PPP3CC PPP3R1 PPP3R2 PPP4C PPY PRDX1 PRDX2 PRF1 PRKCA PRKCB PRKCG PRKCQ PRL PRLH PRLHR PRLR PROC PROCR PROK1 PROK2 PRTN3 PSMB8 PSMC1 PSMC2 PSMC3 PSMC4 PSMC5 PSMC6 PSMD1 PSMD10 PSMD11 PSMD13 PSMD14 PSMD2 PSMD3 PSMD4 PSMD5 PSMD6 PSMD7 PSMD8 PSME1 PSME2 PSME3 PSPN PTAFR PTGDR PTGDR2 PTGDS PTGER1 PTGER2 PTGER3 PTGER4 PTGFR PTGS2 PTH PTH1R PTH2 PTH2R PTHLH PTK2 PTK2B PTN PTPN11 PTPN6 PTPRC PTX3 PYY QRFP R3HDML RABEP1 RABEP2 RAC1 RAC2 RAC3 RAET1E RAET1G RAET1L RAF1 RARA RARB RARG RASGRP1 RASGRP3 RBP1 RBP2 RBP4 RBP5 RBP7 REG1A REG3G RELA RELB RETN RETNLB RFX5 RFXANK RFXAP RHOA RIGI RLN1 RLN2 RLN3 RNASE2 RNASE3 RNASE7 RNASEL ROBO1 ROBO2 ROBO3 RORA RORB RORC RSAD2 RXFP1 RXFP2 RXFP3 RXRA RXRB RXRG S100A1 S100A10 S100A11 S100A12 S100A13 S100A14 S100A16 S100A2 S100A3 S100A5 S100A6 S100A7 S100A7A S100A8 S100A9 S100B S100G S100P S100Z S1PR1 S1PR2 SAA1 SAA2 SBDS SCG2 SCGB3A1 SCT SCTR SDC1 SDC2 SDC3 SDC4 SECTM1 SEM1 SEMA3A SEMA3B SEMA3C SEMA3D SEMA3E SEMA3F SEMA3G SEMA4A SEMA4B SEMA4C SEMA4D SEMA4F SEMA4G SEMA5A SEMA5B SEMA6A SEMA6B SEMA6C SEMA6D SEMA7A SEMG1 SEMG2 SEPTIN7 SERPINA3 SERPIND1 SFTPA1 SFTPA2 SFTPD SH2D1A SH2D1B SH3BP2 SHC1 SHC2 SHC3 SHC4 SKIC2 SLC10A2 SLC11A1 SLC22A17 SLC29A3 SLC40A1 SLIT1 SLIT2 SLPI SLURP1 SOCS1 SOCS3 SOD1 SORT1 SOS1 SOS2 SP1 SPAG11A SPAG11B SPINK5 SPP1 SRC SST SSTR1 SSTR2 SSTR5 STAB2 STAT1 STAT3 STC1 STC2 STING1 SYK SYTL1 TAC1 TACR1 TAFA1 TAFA2 TAFA3 TAFA4 TAFA5 TANK TAP1 TAP2 TAPBP TAPBPL TBK1 TCF7L2 TCHHL1 TEC TEK TFR2 TFRC TG TGFA TGFB1 TGFB2 TGFB3 TGFBR1 TGFBR2 TGFBR3 THBS1 THPO THRA THRB TIE1 TINAGL1 TK2 TKFC TLR1 TLR2 TLR3 TLR4 TLR7 TLR8 TMPRSS6 TMSB10 TMSB15A TMSB15B TMSB4X TMSB4Y TNC TNF TNFAIP3 TNFRSF10A TNFRSF10B TNFRSF10C TNFRSF10D TNFRSF11A TNFRSF11B TNFRSF12A TNFRSF13B TNFRSF13C TNFRSF14 TNFRSF17 TNFRSF18 TNFRSF19 TNFRSF1A TNFRSF1B TNFRSF21 TNFRSF25 TNFRSF4 TNFRSF6B TNFRSF8 TNFRSF9 TNFSF10 TNFSF11 TNFSF12 TNFSF13 TNFSF13B TNFSF14 TNFSF15 TNFSF18 TNFSF4 TNFSF8 TNFSF9 TOR2A TPM2 TPT1 TRAF3 TRH TRHR TRIM22 TRIM27 TRIM5 TRPC4AP TSHB TSHR TSLP TUBB3 TXK TXLNA TYK2 TYMP TYROBP UBR1 UBXN1 UCN UCN2 UCN3 ULBP1 ULBP2 ULBP3 UMODL1 UNC93B1 UTS2 UTS2B VAV1 VAV2 VAV3 VCAM1 VDR VEGFA VEGFB VEGFC VEGFD VGF VIM VIP VIPR1 VIPR2 VTN WFDC2 WFIKKN1 WNT5A XCL1 XCL2 XCR1 ZAP70 ZC3HAV1 ZC3HAV1L ZYX

Column: DataSheet_1.xlsx-Table-S7-Unnamed_1
Caption: Click here for additional data file
Genes (1341): A2M ABCC4 ACKR1 ACKR2 ACKR3 ACKR4 ACO1 ACTA1 ACTG1 ACVR1B ACVR1C ACVR2A ACVR2B ACVRL1 ADA2 ADAR ADCYAP1R1 ADIPOQ ADIPOR1 ADIPOR2 ADM ADM2 ADRB1 ADRB2 ADRM1 AEN AGER AGRP AGT AGTR1 AGTR2 AHNAK AIMP1 AKT1 AKT2 AKT3 ALB AMBN AMELX AMH AMHR2 ANGPT1 ANGPT4 ANGPTL1 ANGPTL2 ANGPTL3 ANGPTL4 ANGPTL5 ANGPTL6 ANGPTL7 ANOS1 ANXA6 AP3B1 APLN APLNR APOBEC3A APOBEC3C APOBEC3F APOBEC3G APOBEC3H APOD APOH APOM AQP9 AR ARAF AREG ARG2 ARRB1 ARTN AVP AVPR1A AVPR1B AVPR2 AZGP1 AZU1 B2M BACH2 BCL10 BCL3 BDNF BECN1 BID BIRC5 BLNK BMP1 BMP10 BMP15 BMP2 BMP3 BMP4 BMP5 BMP6 BMP7 BMP8A BMP8B BMPR1A BMPR1B BMPR2 BPHL BPI BPIFA1 BPIFA2 BPIFA3 BPIFB1 BPIFB2 BPIFB3 BPIFB4 BPIFB6 BPIFC BRAF BRD8 BST2 BTC BTK C3 C3AR1 C5 C5AR1 C5AR2 C8G CACYBP CALCA CALCB CALCR CALCRL CALR CAMP CANX CARD11 CASP3 CAT CBL CBLB CBLC CCK CCL1 CCL11 CCL13 CCL14 CCL15 CCL16 CCL17 CCL18 CCL19 CCL2 CCL20 CCL21 CCL22 CCL23 CCL24 CCL25 CCL26 CCL28 CCL3 CCL3L3 CCL4 CCL4L2 CCL5 CCL7 CCL8 CCN1 CCN2 CCN3 CCR1 CCR10 CCR3 CCR4 CCR5 CCR6 CCR7 CCR8 CCR9 CCRL2 CD14 CD19 CD1A CD1B CD1C CD1D CD1E CD209 CD22 CD244 CD247 CD28 CD320 CD3D CD3E CD3G CD4 CD40 CD40LG CD48 CD70 CD72 CD74 CD79A CD79B CD81 CD86 CD8A CD8B CDC42 CDH1 CDK4 CDNF CELA1 CER1 CETP CGA CGB2 CGB3 CGB5 CGB7 CGB8 CHGA CHGB CHIT1 CHP1 CHP2 CHUK CIITA CKLF CLCF1 CLDN4 CLEC11A CLEC4M CMA1 CMKLR1 CMTM1 CMTM2 CMTM3 CMTM4 CMTM5 CMTM6 CMTM7 CMTM8 CNTF CNTFR COLEC10 COLEC12 CORT CR2 CRABP1 CRABP2 CREB1 CRH CRHR1 CRHR2 CRIM1 CRIPTO CRIPTO3 CRLF1 CRLF2 CRLF3 CRP CSF1 CSF1R CSF2 CSF2RA CSF2RB CSF3 CSF3R CSH1 CSH2 CSHL1 CSK CSPG5 CSRP1 CST4 CTF1 CTLA4 CTSB CTSE CTSG CTSL CTSS CX3CL1 CX3CR1 CXCL1 CXCL10 CXCL11 CXCL12 CXCL13 CXCL14 CXCL16 CXCL17 CXCL2 CXCL3 CXCL5 CXCL6 CXCL8 CXCL9 CXCR1 CXCR2 CXCR3 CXCR4 CXCR5 CXCR6 CYBB CYLD CYSLTR1 CYSLTR2 DAXX DCD DCK DDX17 DEFA3 DEFA4 DEFA5 DEFA6 DEFB1 DEFB103A DEFB103B DEFB104A DEFB105B DEFB107B DEFB108B DEFB112 DEFB115 DEFB116 DEFB118 DEFB119 DEFB121 DEFB123 DEFB124 DEFB125 DEFB126 DEFB127 DEFB128 DEFB129 DEFB131A DEFB131B DEFB132 DEFB134 DEFB135 DEFB136 DEFB4A DES DHX58 DKK1 DLL4 DMBT1 DUOX1 DUOX2 EBI3 ECD ECPAS EDN1 EDN2 EDN3 EDNRA EDNRB EED EGF EGFR EIF2AK2 ELANE ELAVL1 ELN ENDOU ENG EPGN EPO EPOR EPPIN ERAP1 ERAP2 EREG ESM1 ESR1 ESR2 ESRRA ESRRB ESRRG F2R F2RL1 FABP12 FABP2 FABP3 FABP4 FABP5 FABP6 FABP7 FABP9 FAM3B FAM3C FAM3D FAS FASLG FCER1G FCGR2B FCGR3A FCGR3B FCGRT FCN2 FGA FGF1 FGF10 FGF11 FGF12 FGF13 FGF14 FGF16 FGF17 FGF18 FGF19 FGF2 FGF20 FGF21 FGF22 FGF23 FGF3 FGF4 FGF5 FGF6 FGF7 FGF8 FGF9 FGFR1 FGFR2 FGFR3 FGFR4 FGFRL1 FGR FIGNL2 FLT1 FLT3 FLT3LG FLT4 FOS FPR1 FPR2 FSHB FSHR FURIN FYN GAL GALP GALR2 GALR3 GAST GBP2 GCG GCGR GDF10 GDF11 GDF15 GDF2 GDF3 GDF5 GDF6 GDF7 GDF9 GDNF GFAP GH1 GH2 GHR GHRH GHRHR GHRL GHSR GIP GIPR GKN1 GLP1R GLP2R GMFB GMFG GNAI1 GNLY GNRH1 GNRH2 GNRHR GPER1 GPHA2 GPHB5 GPI GPR17 GPR32 GPR33 GRAP2 GRB2 GREM1 GREM2 GRK2 GRN GRP GSK3B GUCA2A GZMB HAMP HBEGF HCK HCST HDAC1 HDGF HDGFL3 HFE HGF HJV HLA-A HLA-B HLA-C HLA-DMA HLA-DMB HLA-DOA HLA-DOB HLA-DPA1 HLA-DPB1 HLA-DQA1 HLA-DQA2 HLA-DQB1 HLA-DRA HLA-DRB1 HLA-DRB5 HLA-E HLA-F HLA-G HMGB1 HMOX1 HNF4A HNF4G HRAS HRG HSP90AA1 HSP90AB1 HSPA1A HSPA1B HSPA1L HSPA2 HSPA4 HSPA5 HSPA6 HSPA8 HTN1 HTN3 HTR1A HTR3A HTR3B HTR3C HTR3D HTR3E IAPP ICAM1 ICAM2 ICOS IDO1 IFI30 IFIH1 IFITM1 IFNA1 IFNA10 IFNA13 IFNA14 IFNA16 IFNA17 IFNA2 IFNA21 IFNA4 IFNA5 IFNA6 IFNAR1 IFNAR2 IFNB1 IFNE IFNG IFNGR1 IFNGR2 IFNK IFNL1 IFNL2 IFNL3 IFNLR1 IFNW1 IGF1 IGF1R IGF2 IGF2R IGL IKBKB IKBKE IKBKG IL10 IL10RA IL10RB IL11 IL11RA IL12A IL12B IL12RB1 IL12RB2 IL13 IL13RA1 IL13RA2 IL15 IL15RA IL16 IL17A IL17B IL17C IL17D IL17F IL17RA IL17RB IL17RC IL17RD IL17RE IL18 IL18R1 IL18RAP IL19 IL1A IL1B IL1R1 IL1R2 IL1RAP IL1RN IL2 IL20 IL20RA IL20RB IL21 IL21R IL22 IL22RA1 IL22RA2 IL23A IL23R IL24 IL25 IL26 IL27 IL27RA IL2RA IL2RB IL2RG IL3 IL31 IL31RA IL32 IL33 IL33R IL34 IL36A IL36B IL36G IL36R IL36RN IL37 IL38 IL3RA IL4 IL4R IL5 IL5RA IL6 IL6R IL6ST IL7 IL7R IL9 IL9R ILK INHA INHBA INHBB INHBC INHBE INPP5D INS INSL3 INSL4 INSL5 INSL6 INSR IREB2 IRF1 IRF3 IRF5 IRF7 IRF9 ISG15 ISG20 ISG20L2 ITGAL ITGAV ITGB2 ITK JAG1 JAG2 JAK1 JAK2 JUN JUND KCNH2 KDR KIR2DL1 KIR2DL3 KIR2DL4 KIR2DS4 KIR3DL1 KIR3DL2 KIR3DL3 KITLG KL KLKB1 KLRC1 KLRC2 KLRC3 KLRC4 KLRD1 KLRK1 KNG1 KRAS LACRT LALBA LANCL1 LAT LBP LCK LCN1 LCN10 LCN12 LCN15 LCN2 LCN6 LCN8 LCN9 LCNL1 LCP2 LEAP2 LECT2 LEFTY1 LEFTY2 LEP LEPR LGMN LGR4 LGR5 LGR6 LHB LHCGR LIF LIFR LILRB3 LIMS1 LMBR1 LMBR1L LOC102724971 LPA LRP1 LRSAM1 LTA LTB LTB4R LTB4R2 LTBP1 LTBP2 LTBP3 LTBP4 LTBR LTF LYN LYZ MALT1 MANF MAP2K1 MAP2K2 MAP3K14 MAP3K8 MAPK1 MAPK14 MAPK3 MAPK8 MAPT MARCO MASP1 MASP2 MAVS MBL2 MC1R MC2R MC3R MC4R MCHR1 MCHR2 MDK MET MIA MICA MICB MIF MLN MLNR MMP12 MMP9 MPL MPO MR1 MSR1 MSTN MTNR1A MTNR1B MUC4 MUC5AC MX1 MX2 MYDGF NAMPT NCK1 NCK2 NCOR2 NCR1 NCR2 NCR3 NDP NDRG1 NEDD4 NENF NEO1 NFAT5 NFATC1 NFATC2 NFATC3 NFATC4 NFKB1 NFKBIA NFKBIB NFKBIE NFKBIZ NFYA NFYB NFYC NGF NGFR NLRX1 NMB NMBR NOD1 NOD2 NODAL NOS1 NOS2 NOX1 NOX3 NOX4 NOX5 NPPA NPPB NPPC NPR1 NPR3 NPY NR0B1 NR0B2 NR1D1 NR1D2 NR1H2 NR1H3 NR1H4 NR1I2 NR1I3 NR2C1 NR2C2 NR2E1 NR2E3 NR2F1 NR2F2 NR2F6 NR3C1 NR3C2 NR4A1 NR4A2 NR4A3 NR5A1 NR5A2 NR6A1 NRAS NRG1 NRG2 NRG3 NRG4 NRP1 NRP2 NRTN NTF3 NTF4 NTS NUDT6 OAS1 OASL OBP2A OBP2B OGFR OGN OLR1 OPRD1 OPRK1 OPRL1 OPRM1 ORM1 ORM2 OSGIN1 OSM OSMR OSTN OXT OXTR PAEP PAK1 PAK2 PAK3 PAK4 PAK5 PAK6 PCSK1 PCSK2 PDCD1 PDF PDGFA PDGFB PDGFC PDGFD PDGFRA PDGFRB PDGFRL PDIA2 PDIA3 PDK1 PDYN PENK PF4 PF4V1 PGC PGF PGLYRP1 PGLYRP2 PGLYRP3 PGLYRP4 PGR PGRMC2 PI15 PI3 PIK3CA PIK3CB PIK3CD PIK3CG PIK3R1 PIK3R2 PIK3R3 PIK3R5 PLA2G2A PLAAT4 PLAU PLAUR PLCG1 PLCG2 PLSCR1 PLTP PLXNA1 PLXNA2 PLXNA3 PLXNA4 PLXNB1 PLXNB2 PLXNB3 PLXNC1 PLXND1 PML PMP2 PNOC POMC PPARA PPARD PPARG PPBP PPIA PPP3CA PPP3CB PPP3CC PPP3R1 PPP3R2 PPP4C PPY PRDX1 PRDX2 PRF1 PRKCA PRKCB PRKCG PRKCQ PRL PRLH PRLHR PRLR PROC PROCR PROK1 PROK2 PRTN3 PSMB8 PSMC1 PSMC2 PSMC3 PSMC4 PSMC5 PSMC6 PSMD1 PSMD10 PSMD11 PSMD13 PSMD14 PSMD2 PSMD3 PSMD4 PSMD5 PSMD6 PSMD7 PSMD8 PSME1 PSME2 PSME3 PSPN PTAFR PTGDR PTGDR2 PTGDS PTGER1 PTGER2 PTGER3 PTGER4 PTGFR PTGS2 PTH PTH1R PTH2 PTH2R PTHLH PTK2 PTK2B PTN PTPN11 PTPN6 PTPRC PTX3 PYY QRFP R3HDML RABEP1 RABEP2 RAC1 RAC2 RAC3 RAET1E RAET1G RAET1L RAF1 RARA RARB RARG RASGRP1 RASGRP3 RBP1 RBP2 RBP4 RBP5 RBP7 REG1A REG3G RELA RELB RETN RETNLB RFX5 RFXANK RFXAP RHOA RIGI RLN1 RLN2 RLN3 RNASE2 RNASE3 RNASE7 RNASEL ROBO1 ROBO2 ROBO3 RORA RORB RORC RSAD2 RXFP1 RXFP2 RXFP3 RXRA RXRB RXRG S100A1 S100A10 S100A11 S100A12 S100A13 S100A14 S100A16 S100A2 S100A3 S100A5 S100A6 S100A7 S100A7A S100A8 S100A9 S100B S100G S100P S100Z S1PR1 S1PR2 SAA1 SAA2 SBDS SCG2 SCGB3A1 SCT SCTR SDC1 SDC2 SDC3 SDC4 SECTM1 SEM1 SEMA3A SEMA3B SEMA3C SEMA3D SEMA3E SEMA3F SEMA3G SEMA4A SEMA4B SEMA4C SEMA4D SEMA4F SEMA4G SEMA5A SEMA5B SEMA6A SEMA6B SEMA6C SEMA6D SEMA7A SEMG1 SEMG2 SEPTIN7 SERPINA3 SERPIND1 SFTPA1 SFTPA2 SFTPD SH2D1A SH2D1B SH3BP2 SHC1 SHC2 SHC3 SHC4 SKIC2 SLC10A2 SLC11A1 SLC22A17 SLC29A3 SLC40A1 SLIT1 SLIT2 SLPI SLURP1 SOCS1 SOCS3 SOD1 SORT1 SOS1 SOS2 SP1 SPAG11A SPAG11B SPINK5 SPP1 SRC SST SSTR1 SSTR2 SSTR5 STAB2 STAT1 STAT3 STC1 STC2 STING1 SYK SYTL1 TAC1 TACR1 TAFA1 TAFA2 TAFA3 TAFA4 TAFA5 TANK TAP1 TAP2 TAPBP TAPBPL TBK1 TCF7L2 TCHHL1 TEC TEK TFR2 TFRC TG TGFA TGFB1 TGFB2 TGFB3 TGFBR1 TGFBR2 TGFBR3 THBS1 THPO THRA THRB TIE1 TINAGL1 TK2 TKFC TLR1 TLR2 TLR3 TLR4 TLR7 TLR8 TMPRSS6 TMSB10 TMSB15A TMSB15B TMSB4X TMSB4Y TNC TNF TNFAIP3 TNFRSF10A TNFRSF10B TNFRSF10C TNFRSF10D TNFRSF11A TNFRSF11B TNFRSF12A TNFRSF13B TNFRSF13C TNFRSF14 TNFRSF17 TNFRSF18 TNFRSF19 TNFRSF1A TNFRSF1B TNFRSF21 TNFRSF25 TNFRSF4 TNFRSF8 TNFRSF9 TNFSF10 TNFSF11 TNFSF12 TNFSF13 TNFSF13B TNFSF14 TNFSF15 TNFSF18 TNFSF4 TNFSF8 TNFSF9 TOR2A TPM2 TPT1 TRAF3 TRH TRHR TRIM22 TRIM27 TRIM5 TRPC4AP TSHB TSHR TSLP TUBB3 TXK TXLNA TYK2 TYMP TYROBP UBR1 UBXN1 UCN UCN2 UCN3 ULBP1 ULBP2 ULBP3 UMODL1 UNC93B1 UTS2 UTS2B VAV1 VAV2 VAV3 VCAM1 VDR VEGFA VEGFB VEGFC VEGFD VGF VIM VIP VIPR1 VIPR2 VTN WFDC2 WFIKKN1 WNT5A XCL1 XCL2 XCR1 ZAP70 ZC3HAV1 ZC3HAV1L ZYX
